Source: Rummagene, which extracts columns of genes from supplementary tables. Genes are given as human symbols even where the study used another organism, and not in the table's order.

Genes (17): CHAC1, CHUK, APC, APEX1, HIPK3, JUN, BCL2L1, PDPK1, TAOK1, CASP3, BLID, TP53, SOS1, CASP8AP2, E2F1, BEX2, MYC
Column: JO2020-5701527.nxml--Gene
Caption: Interestingly, string interactome analysis of **Table 1**  Differentially expressed apoptosis-related genesBLIDSOS1TAOK1CASP3CASP8AP2CHUKHIPK3APCBCL2L1CHAC1E2F1JUNAPEX1BEX2TP53MYCPDPK1

Genes (458): USP9Y, GART, PPIG, COPS2, STXBP4, CDT1, DNAJB14, GPR52, RASSF8, CWF19L2, H4C15, PRR4, EDEM3, KIF20B, CERT1, CEP290, H2AC21, GAMT, CDC73, GPR180, LTBP3, ARID4A, APEX1, ETAA1, ALG1L2, ZNF107, ZC2HC1A, DDX11, ATF2, HASPIN, SASS6, PRXL2B, TBL1XR1, KYAT3, TMF1, THOC2, PUS7L, CAPS2, RANBP6, IL6ST, SACS, ARID5B, SUCO, TMEM97, SCFD1, AJUBA, HACE1, GABPA, CHRNA3, NAA15, TMEM65, TAS2R10, RSRC1, IFRD2, AP1M2, KATNB1, ZNF567, CLASP2, RNF167, ATRX, CDCA5, DENND10, RRP7A, RTTN, SCOC, PRR14L, ZNF518B, TP73, AFF4, AKR1C3, PMM1, ADAM10, CIBAR1, CRYBG3, C1GALT1, RAB3IP, DENND1B, PRPF40A, MOSPD2, ATF7IP2, B3GNT5, MTERF1, MTRF1L, MANEA, ZNF468, PHACTR2, SORBS3, FNIP1, H2AC4, ZNF510, SEC24A, CASP8AP2, ZBTB3, EXOSC5, FEN1, ZBTB44, POLR3G, NOG, KRT7, VPS13C, CUL5, ZNF580, BDH1, PDPK1, PSMC3IP, STIM2, CAMSAP2, H2AC18, PPP4R3B, THUMPD2, TET1, SLC43A3, GINS2, ITSN2, LACC1, EIF4EBP1, NRGN, BCO2, ANO1, TAS2R31, AAMP, LYSMD3, SH3BGRL, CEP85L, SP4, MYNN, SLC25A19, NT5C, TTC21B, PTPRG, SEC62, KATNAL1, TAS2R30, E2F1, ARL5A, SERPINA3, GOLGA5, NOP53, TP53, S100A4, ZNF33A, CASP3, WWTR1, ZUP1, CENPF, DCUN1D1, ZHX1, TVP23B, CTAGE8, IFNE, MIA3, KITLG, MYC, ANGPT2, ZBTB20, MED13, BHLHE41, H2BC11, FOXN2, WDR73, KLF12, RBM46, PTPN4, TBC1D32, HOXB7, TMTC3, H2AC13, ZNF248, SAMD9, ARSK, MCM5, RNF128, USP8, NAA30, BCL2L1, TET2, RELCH, ZC3H6, RC3H2, FGD6, MATCAP2, CTAGE9, RAPGEF2, USP15, ANKRD36B, PYCR1, ELAPOR2, RAB30, MYBBP1A, FAT4, NEK1, FEM1C, SENP7, KTN1, CEP170, UACA, COMMD8, DBNL, MOB1B, GOLGB1, PHF3, LMLN, UFL1, H2BC5, TMEFF1, BRAT1, LIFR, EIF3E, PPM1A, XRCC4, DNM3, H2BC26, H2AC14, CAST, EEA1, ZEB1, ANKRD26, PTDSS2, CHAC1, DEK, ACADSB, CNPPD1, FOSL1, CHAF1A, ATP8A1, H1-2, ZNF518A, H4C3, H2AC15, OR6M1, KDM7A, MFAP3L, H2AC17, METTL15, SOCS4, RAP1GAP2, MRPL46, DCTPP1, SDC4, LYSMD1, PPP1R2, SHOC2, DDHD1, BOP1, AHI1, ATF4, CWC22, ELMOD2, RND3, ZNF148, ICE2, RABGAP1L, ZBTB38, SLC44A5, LCORL, EPC1, CCDC186, LARP7, FXYD5, VPS54, L3HYPDH, SESTD1, STAG2, URM1, REL, YOD1, DNMT1, N4BP2, ATOSA, SMPDL3B, ARHGAP42, WASHC4, SOCS6, PRKAA2, MRPL1, H2AC16, MGAT4B, ZNF138, FLYWCH1, ZNF37A, HIPK3, RAB11FIP2, ERP29, TANK, PGAP1, DST, SNX4, DNAI3, SMC4, PLS1, AXL, DSE, SESN2, PRRG1, ESCO1, H2AC11, USP47, ELFN1, VAMP7, ZDHHC2, ZNF358, MINDY2, RFX3, SLC19A1, TRIM24, NAPRT, THUMPD1, CCDC88A, ZNF616, FAM171B, KIAA0586, NF1, ST3GAL6, CWC27, IFT88, ANKIB1, H2AC20, LIG4, ZNF675, CD320, LRRIQ1, ASF1B, GPANK1, STXBP5, CLOCK, ELF1, HMBS, ZNF268, GCC2, NSRP1, PHC3, MTHFS, H4C5, APC, NBN, PYROXD1, UTRN, CHAF1B, RGS17, REV3L, NRIP1, PLCB4, DBF4, ZFC3H1, ZFYVE16, SACK1H, PHIP, H4C14, KRT80, TRIM23, SOS1, SCYL2, NIPA1, JUN, PANK3, EHBP1, TDRD3, ARL6, C8orf88, PCBD2, MOB4, HIBCH, NIPBL, SNX16, KIF18A, DYRK1B, KIF16B, INO80D, LEO1, TAOK1, SMC5, ZBTB41, NREP, ZC3H13, PSPH, SYTL2, CEP63, EXOC5, JDP2, ZNF100, DZIP3, GAB1, CPAP, CEP350, IMP4, FAR1, OR51I1, FUNDC1, MYH15, RESF1, KCNE3, SRFBP1, BEX2, PTBP2, ABRAXAS1, BEND6, H1-4, BLID, SAMD8, FOXRED2, GFUS, TLCD1, RBCK1, SACK1B, AP1AR, OIP5, CCDC68, GDAP2, ZNF14, ANKRD50, SUV39H1, SLC25A45, TCEAL9, TBC1D24, CDK4, GCOM1, DDX60, RSF1, HGS, LTBP4, SOX9, NHLRC2, ARAP2, ZNF254, PFKL, SKIC3, MID2, H3C15, ZBTB33, LYPLAL1, RB1CC1, SURF2, ZNF546, PCGF5, SERPINI1, H4C12, FER, PTAR1, TRIP11, RBM41, VPS13A, ZNF182, STARD4, CHUK, BBX, TACR3, OFD1, SEMA3C, PIKFYVE, DDX60L, BAZ2B, ZNF780A, ZNF449, COL17A1, RPS6KA3, GPR155, ERV3-1, CUL4B
Column: 5701527.f1.docx-0-Gene
Caption: Figure S1: pathway analysis. Pathway with overrepresentation is the CRC pathway in which APC appears. Interestingly, APC expression is restored when SOX9 is silenced according to DE analysis. Figure S2: pathway analysis. Pathway with overrepresentation is the WNT signaling pathway in which APC appears. Interestingly, APC expression is restored when SOX9 is silenced according to DE analysis. Figure S3: string interactome (https://string-db.org/cgi/network.pl?taskId=Y8RKNUbzndpT). In Table 1, genes grouped in apoptosis cluster shows a network associating SOX9 with BCL2L1 through JUN. Besides, SOX9 is linked directly to CASP according to text mining and association of BCL2L1 and CASP3 is established based on experimental results. Table S1: differentially expressed coding genes between HCT-116 vs. HCT-116siSOX9 selected based on a fold-change of 2 in absolute value, the genes with an adjusted p value <0.01  Click here for additional data file

Paper: PMC7206885
